Gene lists read by software from the paper's tables and supplementary files (Rummagene). Names were converted to human gene symbols, whatever the organism studied; row order is not kept.

Genes (8): CALCOCO2 CUL1 MAP1LC3B NBR1 NEDD8 OPTN SQSTM1 TCEAL1
Column: 10565_2025_Article_10008.nxml-Table_1-Primary_antibodies

Paper: PMC11926008
